Source: Rummagene, which extracts columns of genes from supplementary tables. Genes are given as human symbols even where the study used another organism, and not in the table's order.

Genes (17): COL1A1, CCNE2, THRB, NFAM1, NTRK3, LAMA3, EPB41L3, SPI1, GPC3, PRKCE, ZEB1, FBLN5, FGFR2, NLN, NEDD9, EZH2, LRRK2
Column: bsr-40-bsr20200295.nxml--Symbol
Caption: were: one gene, two lncRNAs, and six host genes of circRNAs (Figure 5 and **Table 4**)  Host genes of circRNAsPECAM1EPAS1WWC2TEKLDB2PALM2-AKAP2

Genes (6): PECAM1, PALM2AKAP2, TEK, EPAS1, WWC2, LDB2
Column: bsr-40-bsr20200295.nxml--Host_gene
Caption: were: one gene, two lncRNAs, and six host genes of circRNAs (Figure 5 and **Table 4**)  Host genes of circRNAsPECAM1EPAS1WWC2TEKLDB2PALM2-AKAP2

Paper: PMC7108999
